Paper: PMC13137836
Gene lists read by software from the paper's tables and supplementary files (Rummagene). Names were converted to human gene symbols, whatever the organism studied; row order is not kept.

Column: ADVS-13-e17231-s002.xlsx-Supplementary_Table_3-Unnamed_3
Genes (547): MFN2 TGFBR2 SASH3 MYL5 STK17B ZNF423 GPATCH8 DENND4A RPP38 S1PR3 IRAK3 ADARB2 NAT9 ATXN10 COPS7B RASGRP1 RNF2 MVD TTLL11 TMEM94 ORC5 METTL25 TICAM1 CPVL PPP1CB EEIG1 GPR132 RNF144A NLGN4X TSPAN9 ILDR1 ANXA1 LIG1 PELI2 TLE3 STAB1 PSTPIP1 LSM12 EFR3A CCR6 RPL27A SLC6A6 NUAK2 ANXA11 PRNP ATP2B1 PDK3 RASL10A CCDC88C CCDC6 ABHD8 GP5 N4BP1 PAXIP1 TRIM66 VSIR MLXIP SKP1 MMS22L LMNB2 CIPC HDAC11 ANTXR1 HRK NSMAF PTK7 ZBTB20 TRMT1L BAIAP3 KLHL6 ID2 CTSG INPP5F RBBP8 ATP10A STX10 PNPLA4 CREG1 RPL14 CYS1 COG1 NSUN6 RTP4 PDLIM1 MRM2 RASA3 DHX29 MKI67 ANGPTL2 PER1 PARP4 HOOK3 LAX1 PAG1 MAP4K3 OXR1 KLF3 TMEM129 MPL NUDT3 KLF12 MGAT5B CAP1 ZFAND2A ERICH3 REL DGAT2L6 RFX8 CBX2 TIAM1 CTBP2 CENPK EEF1AKMT2 RAD9A AOPEP TSC22D1 SGMS1 CMTR1 PRMT5 MED22 CPNE2 DNMBP RNF157 FNIP2 SLC46A3 UGT3A2 FAM168B FAM163B CDC50B SMAD6 TUBA8 SNRPB GBE1 LRRC8B GPRIN3 NR1D2 NCAPG2 ING3 KCNK3 LYRM1 KBTBD4 RYBP LRRC38 FKBP5 KHDRBS3 ZNF692 PPP1R7 GSDMA PEX7 SETD7 ETV6 LBH GAN DLG2 MEIG1 MAPKBP1 ST6GALNAC4 CCDC71L BUB1B NCOA4 TOP1 KCNH8 TRMU RBBP4 KCTD12 SC5D SNX12 SETX ACSF3 PRKCE SDF2L1 NLRP6 ZXDB CALCOCO2 SLC12A2 SLC16A10 HRH2 BICDL1 GPR12 PAK1 PIGN TNFRSF17 METTL9 ATG10 KLHL32 BIK IPPK TMEM14B KLF11 OAZ1 SLC30A1 SAP25 PIBF1 HS6ST1 WNK1 SPHK1 NADK2 CTNNAL1 TCP1 C15orf61 DNAJC21 COG2 PHLPP1 HUS1 ADCY9 KDM4C SLC25A42 AURKB ZNF786 TSR3 MCF2L2 FOXO1 SRFBP1 PRAM1 GLYCTK PBX3 IDI1 CRYBB1 IGF1R C1orf174 DCTN4 MAN2A1 DNPH1 PRKCB ZNF608 PIK3C2B ANAPC5 BBC3 ERCC6L2 DOK4 TRIM24 EFNA1 CAMK2G LYRM7 RPL34 DYDC1 RAN PLEKHG1 APBB1IP HCAR3 PKIG COPS3 DNAJC5 CHST15 IGF2BP3 SCML4 POLR3A RGS9 CEP192 YDJC FEM1C ME2 DOCK9 SLTM PSMB4 OCRL DUSP1 NDUFAF4 ZMPSTE24 DAAM1 NABP1 XPO6 GAS7 NDUFAB1 AVEN GYG1 PIN4 SFSWAP AFAP1L2 PPM1L FRMPD1 GLRX NDRG1 RAB33B KLF16 XRCC4 TBXAS1 HBS1L PUF60 DYNLT1 NFIC UBE3C PIK3AP1 HSCB NRP1 CD1C CELSR1 RPL26L1 IPMK FYN FBXO45 ST6GAL1 ADAR ITGA8 VPS13D A2M PGAP2 TMEM245 SCAI DONSON ATP11A CLMN ZFPM1 RP1L1 MIEN1 MTSS1 HAUS8 UNC93B1 GDF10 GYPC PDIA5 ASCL2 DNAAF10 TC2N STK40 TMPRSS3 WDR31 SCHIP1 WBP2 CD81 LIN7B EBF3 WASF2 ANKRD44 NCOA1 CCNB2 MCF2L MAP6D1 CCNDBP1 KLLN IFT38 TAF11 CCDC50 RSL1D1 DKK1 TUBB3 CLEC11A ZNF696 TBKBP1 PLK2 EEF2 CHST2 FGF6 UAP1 RWDD4 RXYLT1 GSK3B ZEB2 UNK TOR1A LTC4S TBL1XR1 DGLUCY BSPRY PCED1B ST3GAL1 NTF3 RPAP1 CYTH4 PARD3 OXSM SPTLC3 ZNF714 HMG20A CNEP1R1 SLC35F6 GAS1 PMAIP1 SLC22A16 INPP5A CNKSR3 MSH2 TUT7 UQCC4 CSF1 PHETA2 ZMYND11 NCK2 GNA12 ACTR3B VAV2 AMZ1 CASP9 PPP1R21 GNG10 FAM184A LIMD1 PDS5B HELQ IKBKG RTN4IP1 POLN LAMTOR1 LMO2 POLG ZNF827 SNN POMP TTLL6 TRNAU1AP SPNS2 ZNF605 ZNF597 TBC1D22A PLVAP SYK RABGAP1 WEE1 TMC1 TRPM7 KSR2 NUDT6 SOD2 SYPL1 NRARP RPF2 SMPD2 NAF1 SUDS3 SYVN1 TCF7 SCARB1 TEX10 SOD1 ENTR1 WDR45B TMED7-TICAM2 CSNK1G3 MED4 DRC4 NUP210 TDRD7 LRFN2 SLC45A3 KLF9 FUCA1 COL5A1 ANKLE2 HPCAL1 COMMD2 AP5M1 MAP2K5 GPR171 FLT1 HLX STAM ACSM3 SH2B3 ZNF16 C11orf24 BMP2 IPCEF1 BHLHA15 FBXW8 CASP3 OR2T8 EML4 MX1 RERE RAB12 CANT1 IQGAP2 BNIP3L CSRNP2 TMX4 PSMA5 FOXP1 FIP1L1 UQCRQ HARBI1 PLK1 SUV39H2 OAS3 TPT1 THYN1 TTC7A ZNF280D NR2C2AP CTR9 GMEB2 PALD1 EPS8 ABCE1 NR2F6 SLC38A1 TNFRSF1B PLEK ATP8A1 FUBP3 PSD4 ARID5B TNFSF11 CDC42EP3 MAPK13 MRI1 NIPA2 LRRC32 RNPEPL1 UBE2E1 EEPD1 TMBIM4 FKBP8 DCANP1 CHN2 RIN3 MGAT4A CCDC28A MAN1A1 POLB YIPF5 SETD4 GPR157 SNRK SLC39A10 BST2 SNX9 MED8 ANAPC16 STMN1 TM9SF3 CENPU FHL1 CD55 P2RY14 ST13 C1QTNF4 RAPGEF1 NDUFB11 DCTN1 HTR7 STK39 GGA1 BMPER PEMT SYMPK RMND1 PIK3R1 ANXA6 ZNF684 ABHD14A ACBD7 CD83 CD300A DTWD2 UNC5CL SMAD2 STYXL1

Column: ADVS-13-e17231-s002.xlsx-Supplementary_Table_4-Unnamed_3
Genes (444): USP42 RBBP6 DYM TMBIM4 NRARP TRAF3 LONRF1 ATP2A3 PPP6C TMEM59 FAHD2A CREBL2 WDR45B PMF1 MGST3 SRMS USP46 PDE6D HMGCS1 SOX6 DENND2D TMEM63B AIP PTPRE KDM8 YDJC APLP2 PIK3AP1 TENM4 MAP7D3 RHEB RCC2 RAB26 IL21R ATP10D GSE1 KCNH2 RYBP GLI3 TRIO FAM156A FCHSD2 LARGE1 PPID C15orf61 DAG1 RPF1 IFITM1 MYLK2 HEXD EEIG1 CTNNBIP1 C11orf24 MGAT3 SNN TXNDC17 LSG1 CCDC6 LEMD3 TSNAX COQ9 LYL1 SMTNL2 SMAD2 CHST3 ITGA6 DPH2 LMO2 LMAN2 SHPK KCNJ2 TES ABCA1 FOSL2 NFYB GPR180 PIGZ CTR9 HSPA14 MACROH2A1 CNOT6 ADRM1 ST3GAL6 G3BP2 XKR3 DYDC2 SNRK R3HDM1 PKP3 CD46 APOL6 ATP2B4 ABCE1 PEMT MRPL2 FOXP1 MVB12B C1GALT1C1 KCNA5 FYN DYSF INPP4A DDIT4 GINS2 PRPF3 ATG16L2 APLN ACSF3 TMEM121B RMND5B SASH3 LY96 IMMT RASD1 DDHD1 TBL1XR1 CCNB2 ZNF608 MRPL36 PDK2 STX10 YIPF5 SCN3B SERPINB8 DYNC1H1 DPH3 CARM1 SPIN2B TAPBPL SIX3 RAPGEF2 SYNPO ANTXR1 IKZF2 PEX10 ARC EIF1AY SPRY1 ZNF24 FAIM SLC39A3 SKP1 DNAH2 GOSR2 CLEC16A NRP2 AGPAT2 BATF3 DNMBP RAB33B BRAT1 EXD3 MTNAP1 SYTL1 ZNF395 UQCRQ BOD1 RTF1 YIPF2 HOXD3 GOLPH3 COMMD9 ADARB1 MDFI ASB13 FLNB TBL1X IRF1 PDK3 HGSNAT MRI1 ZSCAN23 FHDC1 SLC9A8 USP33 DYDC1 ORMDL3 COTL1 ANKLE2 PMAIP1 TSPAN9 IRF2 RNF11 WBP2 TOR1AIP2 DNAJC21 PHLPP1 ZBTB5 C1QBP ABTB2 MCAT ANP32A TMTC2 KIF14 ARHGAP10 LIMA1 DIS3L2 GAS7 SSTR2 DOCK4 DTWD2 ARSI KCNK6 ATL3 ANXA6 PARK7 TBC1D17 CEP63 CAP1 CMTM2 TP53RK SYPL1 OSTC AP5Z1 TTI1 HTRA3 PPP6R3 STIM2 PDS5B PIGP MAML2 MYOCD KHDRBS3 VPS35L TTLL9 GRAMD1A NLRP6 WIPF1 CIAO2B SH2B3 NRDC JAG2 ARAP1 JMJD6 HCLS1 BCL2 ABCB10 KLF9 IFTAP ZNF696 MYBPH NR4A1 ARID5B KAT6B PPP1CB ADO GLRX5 SLC11A2 SLC16A2 TRIT1 PKDREJ MGMT GTPBP2 FAM163B COPS3 ABCG1 TXNL1 IL7R XBP1 MTDH DHRS3 RAB20 CTU1 RTN4 PUF60 CSTB ID2 UGT3A2 HARBI1 EXOC7 SLC12A9 DNAJC5 QRICH1 OSER1 RMDN1 ZFP36L1 PDXK NOP10 SETX ADGRG1 SPARC ADAMTSL2 GNA13 FADS2 FSCN2 CAPN14 CDADC1 TRAM1 NUP210 SEMA3F SLC12A2 MBD4 COX5B AP5S1 C8orf74 PCBD1 SUB1 RHEBL1 YY1 SPATS2L ZNF44 KSR2 SIGLEC15 MND1 DUSP10 BEND5 AXDND1 ITGA8 DNAJC3 TMX4 DNTTIP2 CETN3 BCOR WWC3 PTPN18 SLC15A4 NAA25 AMZ1 PHF11 TUBA8 BBC3 REX1BD MAN1A1 PARD3 VPREB1 PACSIN2 PTCD2 PARVG SNAP29 GYG1 RNF114 SGPL1 CCDC9 SDC2 PSMG3 SKIDA1 ACO2 SWAP70 PHC1 STK17B CXCR4 ATXN10 BCAP31 HUS1 ZBTB1 MKI67 NAP1L1 MDM4 ARID1B KLLN ASPH SLFNL1 ST3GAL4 DAGLB SLC16A10 SMYD2 LURAP1 CHD7 STARD13 IQSEC1 SMAD7 DNAJB9 CASP3 TAF2 KRTCAP2 E2F2 ADAMTS6 EFCAB7 CLEC14A STX2 CALCB EFTUD2 NRP1 SLIT2 PKD1 KRCC1 CD109 GSDMA RAG2 CHD9 LYRM7 CLPP RHOH TENT5B MYADM OXR1 TCP1 TICAM1 SNCG VAT1 JUN CPVL WIPF2 HIPK1 MEIG1 HS6ST1 APBB1IP IL12B TCF7 CLEC2L CFAP73 TAX1BP3 TDRD3 LSM12 RAPGEF1 MYO18A CTAG2 CCDC43 PPIL2 MPL TAOK3 MTMR6 TRMT2A TNS3 GMCL1 CAB39 RNF182 CYS1 TRPM5 CEP70 ARHGEF17 METTL22 NEDD9 PRR5 RPL27A XPO1 CAPZB CRELD2 PEAK3 PRKCB LYPLA2 AKTIP PDGFA RMC1 CHIT1 MAP2K5 CA5A DNAAF5 ELAC1 TOM1 UNK ABCA9 AGAP1 GPM6B

Column: ADVS-13-e17231-s002.xlsx-Supplementary_Table_5-Unnamed_3
Genes (467): KIAA0513 AMZ2 GYS1 KCNA5 GPR157 ACSF3 SUCLG1 C11orf24 ME2 PDIA5 CALCA IL7R DPH3 CHST15 ARID1B MVB12B ATG10 PRMT3 NRP1 TCP1 ATP1A3 ABCE1 PERP ESCO1 ZBTB1 PRKCB C4orf50 CGRRF1 FSCN1 SPRY2 RYBP USP28 DNAAF11 SIRT5 TUBE1 SEC63 NAT9 DPF1 PDS5B TLE6 SYPL1 TRIP13 UPF1 NIPA2 SLC38A2 ESYT2 TTLL11 SLC9A6 DISP1 MRI1 CDC50A VLDLR SOCS2 SUPT3H KSR2 ACOX3 TSPAN9 ADO NUP210 FLT3 ZNHIT6 ATP6V0E2 CLBA1 ZFP41 SNRPD1 LAMA5 FLI1 TMEM167B DKC1 CCL22 HS6ST1 BMP8A CKM WDR44 RFX8 N4BP2L2 AKTIP EED TEX19 ADGRD1 TM2D2 MAP2K5 TTL ST3GAL4 PHLDB1 ZNF778 WDR87 PEBP4 LMO2 SPATA13 MLC1 FBXO15 SNRK CCR6 ELF4 FAM163B POMP ASCL2 ADCY9 PUF60 NFIC EFCAB11 ANAPC16 LRRFIP1 CARM1 FYN ZEB2 PHF20L1 SPMIP3 YIPF2 SLC38A1 CAND1 PSME3IP1 GTF2A2 TRAM1 HMX2 DDX47 MX2 COMMD9 ANKLE2 SH2B3 GPR132 RERE ATF5 PHC1 SOX4 SMAD2 ARID5B ADCY4 RNF139 PPP1CB PTPN11 ETV6 IQGAP2 SMIM3 SHPK RPF1 RMND1 FAAP20 KLF7 PFDN1 RAB24 ADD1 SMAD6 PTPN23 YEATS2 KLF3 GGCT ZFR PKDREJ CDK5R1 SCARB1 POMT1 PUS1 CYRIA CAMK2N2 LAMC1 E2F2 CMBL MS4A1 MYLK2 EPAS1 MRPL15 RBM26 CLMN BPIFB2 ARHGAP18 OSCP1 SMURF1 RAP1GAP2 AFF1 ADAR MFSD6 VCL POLR3E ASB13 ZMIZ1 CA14 XPOT DDIT4 CCNB2 UGT3A2 TBC1D5 PDLIM1 TMED9 BEND5 CASP8 GYPC DHRS3 KLHL24 TNFRSF1B TMEM121B P2RX5 NR4A2 KIF16B TMX4 RSPH3 HEXB DRG1 KIF13A WNT7B PEX10 ZNF608 SECISBP2 ZNF77 GP1BB MBTPS2 MRPS6 DDHD1 RAD9A JMJD6 PAQR7 VPS13D INPP5A TBC1D1 MAP1LC3B2 TPMT SLC32A1 SYNE2 CACNB2 TRIM66 INTS6L SLFNL1 KLHL11 FOXP1 PHLPP1 PIK3AP1 JAG2 PAK1IP1 KLF11 WASF2 PDK3 SLC25A42 IFTAP BNIP2 ATP10A CORO2B AQP3 CD1C RIN3 TMEM63A KBTBD4 TRMU MDFI AP3D1 HIF1A MAP1S GAS7 CDKN3 KIF14 EEIG1 PTPRE MELK CA5A N4BP2 MLXIP PDPN GLIPR2 CNIH3 KHDRBS3 CMTM8 TESC RASD1 GOSR2 TMEM242 GGA1 PIGT VEZF1 TLE1 LIMD1 EXOSC5 GTF2IRD1 ACAD9 JARID2 WIPF1 CCDC9 GRK5 CAB39 C4orf33 MGAT4A AXIN2 TBX1 LBH GTF3C1 CAPN14 SASH3 PARP12 PSMD8 SIGLEC15 SPG21 PHF13 TCF3 BMP2 COMMD3 PHF21A MYADM SPRED2 DNMT3A HDAC11 CCDC71L RTN4 CTPS1 PSTPIP1 GINS2 CARD11 SPON2 MSRA BIN1 LSG1 MUL1 SYT8 UBTD2 TFAP4 DHX35 KCNA3 USP32 IFT57 CCDC88B MSI2 JHY EFR3A HSPA14 KDM7A MTCH2 NADK SEC61A1 PPP6R3 TRIO TAPBPL ZFP36L1 ATRNL1 ERCC6L2 NRP2 PPIL1 APBB1IP HPCAL1 TSPO SSTR2 STK17B LITAF SC5D MGMT CHN2 LY86 IRF2 STX10 MAN1A1 PDIA4 DNAAF10 ARL11 DNAJB6 RER1 ANXA11 TAF11 WWC3 MKI67 NEK1 MRPL33 FAM133B CEP83 FOXO4 TADA1 NF2 B3GNT2 PMF1 PMAIP1 MYL12A DTX1 REX1BD MPL GRAMD1A GLRX5 CXorf38 ARHGAP21 LCN10 GABPB1 TSC22D1 HARBI1 CCDC28A INPP1 DPY19L3 RAB26 SRBD1 SLC4A8 ZNF696 ADA2 SAP30L MAEA CRTAP CCDC88C CD53 CPVL ZNF624 GADD45A ARPP21 RELL1 DMTF1 OXR1 CREB3L2 CD84 SYF2 USP10 CCNF PAK1 TRIB1 NRBF2 MAML2 BBC3 ANTXR1 RNF2 HSD17B4 SYNGR1 METTL9 KLLN PRC1 DHX30 PSMD3 TMEM18 CRELD2 TICAM1 PPM1H RPTOR SDK2 ADAMTS6 GP9 KLF16 PALB2 GRHPR RIMOC1 SLAIN1 APCDD1 SEC24D TIAM1 WDR4 STIM2 PIM1 SGMS1 BCOR ZXDB BIK TUBA8 IKZF5 ATOSA ELFN2 RPL26L1 MRPL38 VPS13C FXYD2 TUBGCP6 JAK1 PAFAH1B2 PPID IVNS1ABP AGTRAP LYRM7 FBXO6 TNFRSF17 LRRC8B NTN1 HRH1 PCGF5 GPR171 TAF2 CANT1 EEPD1 IQCH MTNAP1
